Paper: PMC2689162
Source: Rummagene, which extracts columns of genes from supplementary tables. Genes are given as human symbols even where the study used another organism, and not in the table's order.

Column: 1479-5876-7-34.nxml--Gene_symbol
Caption: Following the sequential treatment of PGSE and TNF-α, we found that 10**2**  Summary of the effect of Panax ginseng extract (PGSE) on TNF-α regulated genesCXCL10TNFAIP3CXCL2NFKBIAIER3GPR84NFKBIZPDE4BIL8TNFAIP6CCL3CXCL11CCL2IL18R1IL1B
Genes (15): CCL2 CCL3 CXCL10 CXCL11 CXCL2 CXCL8 GPR84 IER3 IL18R1 IL1B NFKBIA NFKBIZ PDE4B TNFAIP3 TNFAIP6
